Source: Rummagene, which extracts columns of genes from supplementary tables. Genes are given as human symbols even where the study used another organism, and not in the table's order.

Genes (6): CYP1B1, MMP1, MMP2, MMP9, POU5F1, SNAI2
Column: cancers-12-00145.nxml--Unnamed_0
Caption: according to the manufacturer’s instructions. The sequences of the PCR primers are shown in **Table 3**  Primers used for the real-time quantitative PCRs. The sense primer is listed first and the antisense primer secondΒ-ActinCYP1B1E-CadherinFibronectin 1MMP1MMP2MMP9N-CadherinOCT4SLUG

Paper: PMC7016998
